Paper: PMC8784281
Gene lists read by software from the paper's tables and supplementary files (Rummagene). Names were converted to human gene symbols, whatever the organism studied; row order is not kept.

Column: NIHMS1758129-supplement-Supplementary_Material.pdf-4-Unnamed_0
Caption: Table 1, and those providing matched maternal and umbilical cord blood are depicted in **table S1**
Genes (11): CCL2, CCL7, CXCL10, IFI6, IL10, IL6, MX1, OAS1, TNF, TOP1, YWHAZ

Column: NIHMS1758129-supplement-Supplementary_Material.pdf-5-CXCL10
Caption: Table 1, and those providing matched maternal and umbilical cord blood are depicted in **table S1**
Genes (9): CCL2, CCL3, CCL4, IL13, IL17A, IL4, IL6, SELE, SELP

Column: NIHMS1758129-supplement-Supplementary_Material.pdf-6-Gene_Symbol
Caption: Table 1, and those providing matched maternal and umbilical cord blood are depicted in **table S1**
Genes (17): CCL2, CCL7, CXCL10, FCGR1A, FCGR2A, FCGR2B, FCGR3A, FCGR3B, FCGRT, IFI6, IL10, IL6, MX1, OAS1, TNF, TOP1, YWHAZ
